Paper: PMC10952336
Gene lists read by software from the paper's tables and supplementary files (Rummagene). Names were converted to human gene symbols, whatever the organism studied; row order is not kept.

Column: AHG-88-4.nxml-TABLE_1-Gene_symbol
Genes (33): CCDC39, CRELD1, DHH, DNAAF1, DNAAF3, DNAH11, DNAH5, DNAH6, DNAH7, DZIP1, EXOC5, GPR22, GRK5, IFT172, IFT20, IFT46, IFT57, IFT74, IFT88, INVS, KIF3A, KIF3B, MEGF8, MKS1, MNS1, ODAD2, ODAD3, ODAD4, PKD1, PKD1L1, PKD2, TBC1D32, TCTN2
